Source: Rummagene, which extracts columns of genes from supplementary tables. Genes are given as human symbols even where the study used another organism, and not in the table's order.

Genes (8): CD274, GAPDH, IFNG, IL10, IL17A, IL2, IL4, IL5
Column: pone.0048893.s007.doc-0-Primers
Caption: real-time PCR (Q-PCR) with SYBR® Green-Based Detection system. The primers sequences were showed in **Table S1**  The primers used in Quantitative real-time PCR (Q-PCR). The primers were synthesized by Invitrogen Hong Kong Ltd.(DOC)  Click here for additional data file

Paper: PMC3498365
